Paper: PMC9329611
Gene lists read by software from the paper's tables and supplementary files (Rummagene). Names were converted to human gene symbols, whatever the organism studied; row order is not kept.

Column: Table_1.xlsx-Sheet1-Supplementary_Table_1_Gene_list_of_the_RadiotronTM_474-gene_panel
Caption: implicated in radiotherapy response and/or radiotherapy-associated adverse effects (Radiotron®, Nanjing Geneseeq Technology Inc., Nanjing; **Supplementary Table 1**)  Click here for additional data file
Genes (452): SMARCA4 NBN TOP2A RELA SF3B1 KIT EGFR HDAC2 XPA GRIN2A SLC34A2 PRKN DTL MTHFR EXT2 CYP19A1 CHD4 TNFRSF19 PMS1 MAP3K1 SEPTIN9 DPYD HSPB1 LYN CSF1R CHEK1 CDKN2C CTNNB1 POLD3 RARG JAK2 ERCC2 RAD51B PRF1 CDK6 CHD8 NTRK1 PIK3R2 NTRK2 STAT1 DDR2 BCL2 HLA-A APEX1 GRM8 CDH1 ATIC PDGFRB GATA3 PIK3CA BAX FGFR2 ERCC5 BTG2 MALT1 RAD9A FANCM RAD51C WT1 TFG PRKACA TACC3 PAX5 ASXL1 FANCA HGF BCL2L11 BCL3 JAK1 WAS KDM5A PKHD1 GSTP1 NTHL1 LMO1 GRM3 NUTM1 KIF1B BUB1B PTK2 CYP2D6 SBDS TNFRSF14 RAC3 PIK3CD CUL3 MTOR NOTCH1 AKT3 DUSP2 RNF43 TOP1 MED12 CREBBP KITLG FANCD2 MUTYH TP53 NTRK3 ARID2 CYP2A13 SETBP1 MAP3K4 CHEK2 HNF1B MDM4 FANCE STK11 FBXW7 RUNX1 TSC2 HNF1A PAK3 NF2 FOXL2 TPMT JAK3 CDA PALLD MITF KRAS SGK1 LIG4 XRCC1 BRCA1 CYP3A5 TSHR NRAS BMPR1A AFDN CDKN2B DENND1A QKI FGFR3 DAXX IRF2 FLT4 TMEM167A PARP2 PMS2 ETV5 PGR ABL1 SMARCB1 FAT1 FOXA1 MUC5B LIN28B RAD51 CDK4 CD74 BLM SUMO1 KLLN CEBPA BAK1 RRM1 IKBKE PLK1 HDAC9 MGMT TGFBR2 RAC1 ATRX STMN1 AURKB CCN6 TP63 RAD51D ERBB3 RARA MSH2 AXIN2 TMEM127 TNFSF11 TSC1 CYP2C9 ERCC3 EWSR1 XRCC5 KMT2C IDH1 CASP8 PALB2 MRE11 GATA4 ARID1B RAD54L BCR PHOX2B CTLA4 PIK3C3 JARID2 IFNB1 NF1 THADA CCND1 NOS3 DLL3 APC FH RELN AXL FLCN SETD2 VAMP2 ARID1A IKZF1 VEGFA GNAQ GNA11 ETV1 NPM1 CDC73 XPC MLH1 CUX1 UGT1A1 SRC SRSF2 RECQL4 CDK8 ROS1 NFE2L2 CYP2B6 NRG1 PRSS3 CDK10 IFNGR1 FGF19 RPTOR SOX2 IDH2 AKT1 POT1 YAP1 LZTR1 TET2 SMAD2 CRKL RCC1 IFNG CYSLTR2 MYH9 TAP1 FANCC TBK1 TNFRSF11A CXCR4 NKX2-1 TEKT4 ERBB4 CDKN2A GATA2 MYCL SPOP GATA6 MLH3 RET WRN EPHA5 PPARD BAP1 EIF1AX B2M CDKN1B IL1A XRCC3 POLE EPCAM HDAC1 MSH6 FOXO3 IFNA6 PDK1 LHCGR CYP3A4 EPHA3 PRKAR1A SDHB EZR PTPN11 RUNX1T1 TMPRSS2 ERCC4 STAG2 CBLB PREX2 MAX LIG3 ATF1 DHFR ALDH2 GSTM4 CYP2A7 BAD MDM2 NOS2 PLAG1 NEIL1 FLT3 IFNE MPL NOTCH3 MEF2B EXT1 EZH2 SPRED1 INPP4B PDE11A AMER1 LRP1B TAP2 PRKCI HRAS BRIP1 FRG1 DNMT3A ARID5B CYP2C19 CDK12 SDHD AIP SPRY4 FGFR1 FOXP1 XRCC4 PTCH1 IL7R SDHA NOTCH2 PDCD1LG2 STAT3 ARAF EP300 NQO1 EPHA2 SDHC IL13 KMT2B BRCA2 BARD1 CBL TUBB3 TNFAIP3 DOT1L BRD4 UNG TERT TNFRSF1B CDKN1C ETV6 AURKA CTCF MYCN BIRC3 JUN ZNF217 PRKCB FANCF CYP2A6 FGFR4 PTPN13 RAD50 IRF1 GNAS MEN1 PAK2 SMAD3 SOCS1 ITGB6 ATR PIK3R1 MAP2K4 CYLD FANCI MIF SUFU DICER1 ZNF703 PARP1 MYC POLD1 CCNE1 NSD1 KMT2D MCL1 RHOA GSTM1 ASCL4 TEK HMOX1 CDKN1A MYD88 SLC3A2 PTEN U2AF1 IGF1R TTF1 KEAP1 PLCB4 ERCC1 NCOR1 ETV4 RASGEF1A AKT2 SDC4 EPAS1 GSTT1 PBRM1 ADGRB3 PRKDC ERBIN ADH1B SMAD7 XRCC2 IGF2 ESR1 RB1 PRDM1 MMP1 SRY GATA1 PDGFRA ALK BTK NFKBIA POLH SOS1 EMSY SMO FANCG AR SKP2 CEP57 MET IFNGR2 MTRR PPP2R1A RICTOR TYMS RAF1 ATM FANCL MECOM SMAD4 ZNF2 VHL PRSS1 BRAF NFKB1 NAT1
